Paper: PMC11015551 (part 2 of 4)
Gene lists read by software from the paper's tables and supplementary files (Rummagene). Names were converted to human gene symbols, whatever the organism studied; row order is not kept.

Column: 12915_2024_1879_MOESM3_ESM.xlsx-3_T98G_DEGs_F7_vs_Control-SYMBOL
Genes (1281): TP53 SESTD1 CLCN3 TSPAN5 SERINC1 ARL4A EXD2 MAPK12 ARNT2 USP10 COX5A TBC1D1 MID1IP1 SRPX2 SLC44A2 FLRT2 TM4SF1 PRUNE2 IVNS1ABP TIMP1 N4BP2L2 ADK BICDL1 RMDN3 TBC1D8 NDUFA12 PRUNE1 IL6 UNC13A HPGD RAB11A SERPINE1 HLA-DPB1 MRPS18C RAB8B PLPP1 RHOB TALDO1 TMEM183A NLRC5 MAD2L2 BEX3 KPNA4 IER3 GRIPAP1 METRNL TMEM140 NHS AHNAK2 MMP28 DHCR7 CCNI ITPRIPL1 NRCAM ATL1 TMEM79 ZFHX3 MEST TMEM38A PRKACB TBC1D4 DUSP4 CLU PTPRG SCG3 ATF3 SYT7 BDNF SPAG7 DMD PTGES2 ATP6AP2 FAM20B PEX1 ZDHHC20 SVOP MPP1 LAMA4 NPTX1 CPPED1 NOLC1 SLC5A3 HMGA2 MPPED2 ADAMTS5 CASP1 CEP20 DDX19A ADD3 STING1 RESF1 HIVEP3 RWDD4 VAT1 VPS35L IL20RB PMEPA1 AKR1C1 TRPC3 SMPD3 ATAD5 TRAF3IP2 ID3 SPATA13 AGA MED8 PDCD10 ITGAX PHACTR2 ZSWIM5 PTGFR HACE1 BAIAP2L1 TJP1 SLC8A2 TBL1X BACE2 TOX4 SVIP SCAMP5 COA6 OLFML2A MON1A MAN1A1 DHRS3 UTP3 FAN1 NEIL3 CCDC69 PCSK1 BAHD1 SLC6A6 BLOC1S1 PALB2 EIF4A2 EPSTI1 CFTR MAGEF1 MAFB MLXIP S100A6 SULT1A1 SYNDIG1 GFM1 SLC16A9 DPH6 NCOA7 NFATC4 THUMPD2 ADI1 ISYNA1 CHST11 PBX1 UNC5A SECTM1 MRPL57 TTLL4 RPAP1 TMEM59 WEE1 ATN1 NEDD4L CNOT6L SEZ6L2 LIN28A HUNK EMILIN2 FIBIN ZFP36 CCDC9B FCMR SLC24A3 ADRA1B PLK2 TMEM132B LYST USB1 CD109 UBA6 DDX3Y TRIO AKAP1 ADRA1D CARD16 OXSR1 PCLO HTR2B ARG2 STC1 TOX2 RBM20 ST8SIA1 CDKN1A KRT81 MAF SCG2 GMFG MAP3K14 PSMD11 UBXN7 PHPT1 STX6 KLHL36 MMP2 LRRCC1 PDGFC PHF21B FBLIM1 PREX2 PAWR CCDC33 S1PR3 FSCN1 USP37 GRSF1 GRB10 SMAD7 SEZ6 OCIAD2 SERPINE2 TMEM121B TRRAP CEMIP USP3 LAYN OXLD1 TMEM43 CREG1 BFAR SGK1 MPI TCF12 KITLG DDX3X CRH NUDT22 NPTN DEPP1 PLSCR4 MLLT11 CYB5A CEP85L ALDH2 ZNF264 ASF1A CLCA2 TMEM145 SEMA3A DRD2 NDUFB5 HERC2 THBS1 TMED9 SPRY1 BEND6 CHGB SYN1 FOXO3 GRK5 OSBPL6 ARHGEF3 EPDR1 EVA1A MANEAL RNF7 MID1 FSAF1 ARMC9 MAPRE2 PLEKHA5 OPA1 EARS2 PRNP SLC6A9 NFATC3 DPT RIMKLA PALLD ABCC2 CFL2 GREM2 CAMSAP2 ZMAT3 ELAVL2 GBP4 PPIB ADRB1 DISP2 EIF1AY CAV1 GPATCH2 UFC1 TCTA E2F3 ACSL1 DMAP1 TIGD2 UPP1 MMP3 STAT6 SMOC1 INO80 MRC2 DNAH5 PXDC1 DAAM2 CHST15 ARL8A RAB3C HSD17B11 MMP1 CLIC2 CHMP7 CHPF MMS19 TSC2 SLC35A3 CPT1C TSPAN15 COX18 SNX24 SCUBE1 CACUL1 DAB2 FOXJ3 KDM4A POFUT2 SELENBP1 SLC35G2 APOO TTLL7 EPB41 KIRREL2 GRHL1 CCDC50 CLMP ARSK CCDC112 PLAU CCDC77 TIMP4 ATP23 FZD8 TMEM192 IL4R ID4 DLX2 ANKRD29 TMEM100 GHDC ENC1 MCOLN2 GNG4 CLDN11 ADCY7 MARVELD1 SFRP1 POFUT1 CISD2 CADM3 PIK3R1 CHST14 P2RX7 RBM48 TMEM87A PELI3 B3GNT5 FBXW10 ACVR2A CPED1 CSKMT LYPD6 AFAP1L2 ARHGEF28 SLC29A1 DUS2 SYNC IL1RAP DAPK2 MON1B NSMAF METTL8 BSN ZBED3 BLOC1S6 RABAC1 RSRC1 PIEZO2 ASB5 LMO2 SELENOP OSBP2 COL4A6 HMGCS1 SLC39A10 AASS LBR OXR1 PTMA NRSN2 AVPI1 CDIP1 LGALS8 TRIB2 SH3BGRL RAB27B YPEL5 COL5A3 COL1A2 FOXC2 PNPLA3 ZEB2 FCGR2A EBP B4GALT5 RPS27L PGPEP1 CDK16 IGSF10 PTBP3 FAM219B RAB32 B4GALT2 CYGB FYTTD1 TOR3A UGDH PPP2R2B RGCC SLC26A2 NFASC PLGRKT BRINP1 NUP54 NFKB1 TSPAN7 MTIF3 FOSB CTSH EEPD1 GALNT9 BDKRB2 PRSS35 APLP1 CCDC102B SELPLG ARID4A SLC47A2 SEMA5A NRXN3 LRCH1 NPRL3 HLTF RTN2 MYNN A4GALT CENPV RHOBTB3 IQCK MASP1 SERTAD2 IER5 MARCHF4 CDKN2D DOCK10 BST2 GLIPR1 FLRT3 MAP9 BMP7 MYO1C EFS TUBGCP4 CPLX2 NANOS1 CFAP97 KDELR3 PPP4R2 ISOC1 DOCK11 WASF3 CHCHD10 SYT14 CAP2 MFSD1 PLXNC1 UQCC3 ARHGAP29 MAPK8IP2 UBE2E1 CHST1 SAA2 LANCL1 AUTS2 CDCP1 CERS2 ANGPT1 MME UCHL3 TMEM151A CDK6 SLC44A1 LOX SCN3A HERC1 CACNG2 STEAP2 NMNAT2 TBC1D2B BET1 GPCPD1 G0S2 TDP2 ARHGAP18 SQOR VGF WDR17 DCUN1D1 GAS2L1 TTC14 TMEM198 ECSIT MLPH ST3GAL5 KAT8 CD276 JRK SCML1 GPHN EDN1 AP2M1 RNF150 CSNK2A2 GGA2 SENP7 MAN2B2 ATP11B DYNLT3 PSMD7 SLC9A7 NDRG1 ZNF274 POGK NEDD9 QKI CCDC191 ITGA11 STMN3 JUND CPSF2 SLC37A2 PYROXD1 ECHDC1 KLF13 CCDC80 C22orf39 RAP1B RTCA MEIS2 EDIL3 ANKRD44 PGBD5 PDP1 IRS2 ZNF226 ERRFI1 TOR1B INHBB DLC1 WLS LSG1 SCP2 FYB1 REST GAS7 ATPAF1 SCRT2 BCAR3 MARCKS NIN IGFBP2 MATCAP2 SKIL RTF1 CCDC152 SIRPA IFIH1 MAPKAPK3 LGR4 PLEKHA4 UBE2I SDC4 PKIG F2RL1 LIF RNF6 HOXA13 CEP19 FITM2 DPYSL3 ZNF804A ZCCHC2 KIAA0930 CHML PPCS KBTBD11 SEL1L3 COL14A1 XKR7 KYNU AK4 GDF15 PI4K2A GPR153 RIMS2 CENPH LUM MYH10 NECTIN3 REV3L ARHGAP42 KIF5C SCN8A IGFBP3 GLA YTHDC1 ITPRID2 TRAP1 SH3BP4 SDSL SLC7A5 EMC7 TAF1C LYPD1 GM2A TST ANTXR2 SHOX2 MKNK1 RND3 HNRNPDL CALB2 TSHZ1 TPD52L2 NR2F1 RUNDC3A SMC4 FBLN1 TMEM205 PSME2 EHD1 MAPK11 FERMT2 NRG1 TAF9 CPA4 GDNF TMEM178B IRX2 DNAJA2 CHN1 COA8 TRMT10C SPRYD7 PGD LYPD6B RFLNB ARHGAP11A VPS29 PRXL2A USO1 PCNX2 RIMS1 PLAAT3 FNTA ARL4D EEF1AKMT4 TNFSF10 KANK1 IFI16 LRRK1 NRG4 C8orf33 RNF168 ZDHHC14 PMP22 PTGR1 H3-3B CYP26B1 SLC16A4 VPS39 CACHD1 P2RY6 PIGH DCBLD2 THUMPD1 SMAD6 COL8A1 ATXN7L1 LRRN2 CMSS1 RFWD3 CENPC CSK FUCA1 NALF1 AFF1 MAP4K5 AKT3 SOST SEPHS2 GYPC RAB4A MLST8 PROCR COL12A1 NOL4L STOM VEGFA TSKU KCNK3 BMERB1 TPD52 NBEA RPS4Y1 NT5DC2 STEAP3 MTMR10 SGCE ITGB8 NCEH1 PTGS2 CHD2 DTL IFFO2 GABRB3 PMAIP1 F2RL2 TESK2 GSN SLC3A2 SOX11 LARP1B TCN2 FBN1 PCSK2 CELF2 ALDH1A3 COMMD3 ITGA4 COL16A1 TYRO3 POLR2H S100A3 MCL1 SFXN3 TMEM65 PARM1 FOXA1 ME1 BCL2L2 RNF175 STAT3 SRRM3 TRIM24 ENDOD1 TLE1 SOX9 CIAO2B CCDC90B CHRM3 NRP2 EIF5 RORA HLA-DMB LIMS1 TRIM25 BMP2 UBN1 HSBP1L1 ZNF622 CAMK2N2 PDRG1 GINS3 FURIN TM2D3 DNAJC15 ATP7A SHROOM3 TSHZ3 BDH1 C4orf46 TOP1MT PLPP3 FCGRT AGFG2 OGFRL1 SCARA3 OTUD5 CCDC32 PROS1 MT-ND6 EPS8 NMRAL1 PTPRN THRB CDK5R2 CD55 SDCBP NSG2 AKR1B10 FGF2 NKX2-2 RPL29 PYGL SNX6 PPRC1 SPTSSA MAP2 LPL KIAA1671 PHLDA1 GPR19 TNIK SCAMP2 MAT2A EXTL2 GFRA1 ABCG2 SELENOW SERPINB2 TOX GYS1 PKIB PTPRJ PXDN CCDC136 USP9Y FASN DCK PM20D2 QPCT TRIM9 PIK3CA ETS2 GOLIM4 LYN SCRT1 TMEM14B JUN NMB NEFH TNC NIBAN1 CHD9 ANK3 RAB39A HSPB8 FGG STX1A RB1 ATP6V0B TCEAL3 PAMR1 PAPSS2 MEIS1 PTPRH WNT5B GCLC BEX1 ABCC1 ACTL6A FILIP1L ITGB3 ACSL3 KLHL27 GPBP1L1 PLOD2 ITM2B PDZD4 FZD3 TSPAN6 TMEM14C HAPLN1 DDR2 COBLL1 STT3B MARCKSL1 CEP83 CLEC2B SLC2A11 LMO7 METAP1 ADH1C PDGFB RNF152 METTL21A GLDN GRIA4 KCNMA1 TFE3 GINS2 ACYP1 USP11 ETV5 CASP4 LDOC1 GBP3 TEAD3 KLF12 CA8 OGDHL DDX19B VLDLR SLC14A1 ANP32A CCL15 DPYD UBAP2L PDP2 CHRM4 ELOVL6 GUCY1A1 BMF LSM2 CD24 SMARCAD1 MGST3 PLPPR2 NMD3 SELENOT HEG1 USP9X NT5E MTUS1 LPAR1 ERI3 PINK1 ELOVL5 SUSD2 NDUFAF1 PCDH1 IDH1 SLC12A7 SYP CALHM5 TNNT1 ATP1A3 ST3GAL1 CASK SHTN1 TNRC6A CHD7 PDE4DIP ROBO1 ATR ACKR1 INTS7 WDR45 GDAP1 CD9 SLPI MCMBP SYT11 IGFBP5 ID2 CNTNAP2 SACK1D PGM2L1 AP3B2 TIMMDC1 HEY1 LRRFIP1 SIPA1L2 TMOD1 PLEC PERP ATP1B1 ZSCAN29 CRYL1 THOC6 DPYSL2 MPHOSPH6 AGT MRGBP CEP152 BAHCC1 PACRG CALM3 SSR3 UNC5B CPLX1 TENT5B RAB9A RFXANK MRPL47 GATA3 ASL ABHD10 HMGN2 IQGAP2 APH1B ENG MGP APMAP FNDC3B OBSCN SELENOO SAA1 PLEKHA1 MKRN2 POMGNT1 CCDC92B CHTF18 PI15 STEAP1 SPATA6 FGF13 MAP3K7CL SLC39A3 DLGAP3 NDUFB1 ITPRIPL2 PLPP2 STX3 NOP10 NCKAP5 IMPA2 PROSER2 CP UQCC5 PRRC2C E2F4 SQLE CDH6 MRPL14 ZNF197 S100A2 DEFB1 MMP16 DEPTOR CCL26 RAP1GDS1 TMEM130 ENOX1 C1orf21 GNAI2 NAV1 TFPI2 ATG3 SUGT1 ZDHHC7 CKB ALDH3A1 PDCD7 RCC2 INTS6 MAPK8IP1 GJA1 ASPHD1 SMIM14 EIF2A ARID2 PDE12 OLFM1 ZFYVE19 ZFP36L2 ETV1 PDPR DIRAS1 ID1 EPHX1 SELENOS EFNA1 SERINC5 NOG SALL1 SEM1 ZNF618 F2R CWF19L1 CYP27A1 CFAP69 CXCL12 FBXO45 NFKBIE ECE1 EN2 HTR7 TFRC NSMF CEP126 PIM1 KLHL5 G3BP2 DKK3 SPON2 CTSS QTGAL CTSF E2F5 AKR1C2 ANKH LUC7L CABP4 SMAD3 ZNF689 PARP1 VARS1 CYP39A1 ADGRL2 UCK2 CACNA1A ADAMTS2 OPN3 FGFR1 SHC4 CREB5 SORT1 CD81 HECW2 BMP2K CYTL1 YIF1A HACD3 L1CAM TMX1 KLF5 SEMA3C SERP1 ACKR3 LZTS2 RMI2 SLC25A27 SLIRP CHP1 TFG MBOAT1 MOCS1 PPP1R11 MBNL3 ACAP2 P3H1 LIN7B MLF1 ARIH1 ROR2 PFN2 DUSP6 LIMA1 KIF2C IER2 KNL1 HNRNPD CMIP ANKMY2 DNM2 MMP24 PRSS23 BTBD6 KDM5D BMP4 RAB17 HIGD1A CHRNB2 UFM1 PDCD11 XRN1 USP53 TUBA1A ITGA8 ARHGDIB PRDX2 CARMIL2 FASTKD2 FOXO1 ALDH7A1 GTF2H5 ZMYM6 S100A4 SMOX FST CUTC SNAP25 COL4A5 LRATD1 PCDH18 ACOT8 ZG16B RUBCN RCN3 IGF2BP2 RPL39L DPH2 ZFY SH3D19 AARS1 FAM171B DDAH1 DPP8 EFNA5 TRIB1 CADPS2 PIGK OSR1 CX3CL1 PEG10 BGN FKBP7 ENOPH1 TRIM8 TGFBR2 SOSTDC1 SLC43A2 CRIP2 RPN2 PATJ AGAP1 CROT MNS1 SETBP1 PDE7B RPS6KA3 PAG1 DHX36 AFF3 GPRC5B RASSF8 PTPRM MESD CHI3L1 SNX2 PDGFRA BAG3 PXMP4 PTEN ARSL SAMD11 BFSP1 MAP3K13 CCN2 TACC2 ANKRD17 LMTK2 NRIP1 UTY ABCF1 PPM1L RNPEP PRAF2 WDR53 ATP6V1B2 PYGO1 SH3BGRL3 ELOVL1 GPX1 SGCZ NCBP2 CPS1 FAM162A CMTM3 CHST2 ATF7 ZNF232 RUNX3 ADH5 GNPAT GRAMD1C ZNF175 ACTR10 OAZ2 FLNC POLA1 ATP1B3 FZD4 IFIT3 ANKMY1 TSPAN14 SQSTM1 EXO1 ATOH8

Column: 12915_2024_1879_MOESM3_ESM.xlsx-5_shared_DEGs__slow__T98G-Down_vs_Control
Genes (132): A4GALT EEPD1 CYP27A1 NOG HSD17B11 DEFB1 TMEM65 NSMF SOST EIF1AY NCKAP5 LMTK2 PMP22 PREX2 CP PCSK2 BMP7 RNF150 TBC1D1 METRNL PRXL2A PIM1 GJA1 TUBGCP4 ARHGAP11A ARNT2 LAYN RFLNB CHRM3 BMP2 CDK6 CCDC69 AGFG2 MAP3K14 KIAA0930 CENPH KBTBD11 KLF13 ME1 RESF1 IER3 GFRA1 GGA2 NEDD9 NRG4 SLC26A2 VARS1 SCUBE1 CEP152 FGFR1 ETS2 SH3BP4 UGDH AGAP1 CYTL1 HERC2 CD24 STEAP1 SECTM1 ISOC1 ATAD5 GDF15 BLOC1S6 SLC29A1 ENOPH1 FLNC TOX PRSS35 IGFBP2 SERPINE1 ABCG2 LRRFIP1 EXO1 PIEZO2 HTR2B ARMC9 RPS4Y1 MAP9 MTMR10 ZNF232 USP9X BMF ACSL1 COL12A1 C8orf33 IRX2 MAF ITGB3 MPP1 DAB2 CHML SPAG7 UPP1 SQLE TRRAP MTUS1 SPATA13 CHMP7 LSM2 CDH6 CNTNAP2 GPRC5B FBLN1 GRB10 DAAM2 FAN1 TOP1MT PDGFRA PLXNC1 PBX1 GAS7 PACRG INHBB KLHL5 BAIAP2L1 ITGAX UNC5B SGCZ SPON2 DEPP1 RBM20 SERPINB2 ITPRIPL1 PMEPA1 MYH10 DLC1 STEAP2 LIMS1 ST3GAL1 DCK CD9 TMEM14B

Column: 12915_2024_1879_MOESM3_ESM.xlsx-5_shared_DEGs__slow__T98G-Up_vs_Control
Genes (210): MFSD1 CLCA2 CELF2 APOO USP3 TMEM145 GDAP1 HERC1 CHGB SELENOT PTPRM UFM1 TIMP4 SAA1 COL8A1 DPYD SYP PCDH1 MAPK11 RIMS2 RCN3 PLAU PRAF2 VGF GRIPAP1 TIMP1 MAPK8IP2 EXTL2 COMMD3 ITGA11 PPIB BEX3 SCN8A DISP2 NDUFAF1 LYPD1 GPR153 ETV1 MPI ETV5 CLDN11 CAMK2N2 TMEM132B CPLX1 IFIH1 GABRB3 TMEM100 SPATA6 BSN SEMA3C AKT3 CXCL12 TFE3 ATN1 BDNF BCAR3 TCEAL3 GPCPD1 HMGA2 SLC9A7 LRRN2 PGBD5 SHC4 TRIM9 MMP24 MMP28 SYT14 INTS6 SCG2 HIVEP3 WDR45 DUSP6 SCML1 DRD2 ATL1 CHP1 CDK5R2 NT5E AP2M1 L1CAM CCDC80 NHS FAM219B NUDT22 OSR1 KDELR3 SHOX2 PPP2R2B LRATD1 POFUT2 UNC13A ENOX1 ADRA1D CCDC102B CHRNB2 BEX1 ACVR2A OTUD5 YPEL5 TTLL7 MEIS1 PLSCR4 TNNT1 SYN1 MANEAL PRUNE2 PTEN RNF7 PTPRG APLP1 TMEM198 MAPK12 FNDC3B SPRY1 HMGN2 RASSF8 ASPHD1 TBL1X FURIN CD276 SEZ6L2 PHLDA1 CHPF LAMA4 PLPPR2 SKIL SNAP25 ITPRID2 PFN2 FOXJ3 STMN3 NBEA KLHL27 GREM2 KCNK3 ID4 NEFH MAN1A1 COL5A3 ITM2B CRIP2 SLC6A9 CADM3 IL20RB PAPSS2 TRIB2 NMNAT2 PTPRN AP3B2 AK4 SH3BGRL3 PRDX2 POMGNT1 PIK3CA PPCS ZMAT3 CHRM4 MAP3K13 MARCHF4 TGFBR2 TMEM178B ACKR3 CPLX2 P3H1 GALNT9 MAFB CDK16 OCIAD2 SCAMP5 EXD2 NALF1 ID3 GPR19 MKNK1 XRN1 SLC44A2 SLC16A4 B4GALT5 HOXA13 ZNF264 MID1IP1 GLIPR1 RPL39L PHF21B ERRFI1 NFASC PLPP3 STC1 EPDR1 IFIT3 SLPI ATPAF1 USP11 RMDN3 GOLIM4 RPS27L PYGL NRIP1 CHD2 ATP6AP2 RAB8B APH1B TCTA LOX PPM1L LDOC1 VPS29 NECTIN3 DCBLD2 FILIP1L

Column: 12915_2024_1879_MOESM3_ESM.xlsx-8_HEK293_DEGs_D10_vs_Control-Unnamed_0
Genes (363): DDIT3 OLFM1 CALCB CCDC33 DTYMK CKB SEZ6L2 TRIB3 PALM2AKAP2 STMN3 PTPRO CRTAC1 YIPF4 ST8SIA3 HMGN2 PSMD1 HSPE1 SULT4A1 CNRIP1 CFAP36 BSN CCN3 KCNQ2 YWHAG NOSIP SLC68A1 BCL2L12 ATF3 ACTL6B GNAI2 TMEM248 IAH1 INA B3GALNT1 MDM2 SSB TMEM132B PRMT8 COL5A3 MMP24 CHLSN SF3B1 DDX56 ADCYAP1 GOLIM4 LHFPL5 LRRFIP1 SYT14 CHCHD10 HES4 FASTKD4 UNC80 CYCS APLP2 MTHFD2 PRXL2A MGAT3 PRKCG GRIP2 BRAT1 NDUFAF3 AIF1L HLA-B SLC31A1 NRSN1 SGPP2 FBLL1 RPP25 ANXA1 CEP15 PLPP7 H2AZ2 GGH INSIG1 CACNG2 SLC7A14 NAAA SCG2 NEFM SRRM3 PEX5L NMNAT2 H1-4 RHOB PGBD5 ARHGEF2 JPH3 GAL RAB3C TMEM271 EIF4H KCNH2 CYBA RAB11FIP4 CDC123 CEBPG POLE3 SARM1 RHOT2 POU4F2 BSG CDCA7L WDR54 CELSR3 RANBP1 SNRNP70 IRF3 RGS17 IFRD2 PSD ITM2C NME3 CCT6A RND2 PTPRN IDH1 ZMAT1 XKR4 EIF2AK1 PAX5 TRIM67 RBM3 PTPRN2 WDR12 FDFT1 DHCR7 SCRT2 HNRNPA3 ARL6IP5 PFKP TRIM28 RPL18 RINL ALYREF FAM133B SLC1A4 ID2 SST NPTXR CAMK2N2 PHYHIPL NDUFB3 CTNNAL1 SHANK1 TMEM245 ZNF22 PCDHA10 NEUROD2 CPLX2 GRM5 DDR1 AMER3 CHST8 TUNAR PPIA FDXR RFC2 DHRS2 SVOP CKMT1B NPTX2 KRCC1 CPNE4 SLC25A1 KCNN2 ASPHD1 VGF AP2M1 LGALS3BP GRIK3 IFT74 UNC13A TMEM132E EIF5B TUBB4B ARPC2 TCF25 KCNB1 ZNF580 PCBP3 SYN1 PCSK2 UNC79 AAMP SYP RAD23B PTOV1 GABBR2 NEFH PRPF4 FGF12 TXN RABL6 NALF1 CA10 APLP1 HOXA9 GDF15 COCH RAB32 CHGA UCHL1 DRD2 DBNL NOVA2 CHRNB2 HSPA1B ATP5MC3 RUNDC3A CHURC1 RAD21 TMEM121B ATP6V1G1 CDK5R2 KDELR2 CMTM6 LRATD1 XRCC5 GADD45A VKORC1L1 MID1IP1 DDX18 TKT BAZ1B SYT4 ENHO SLC20A1 MGST1 RUVBL2 SPAG7 CALM3 FBXO41 CHGB ELP1 L1CAM KDELR1 GNAO1 GDAP1L1 KCNK3 BEX1 CHD7 RIMS2 STMN2 RBP7 PEG10 GABRD SEZ6 GOLGA7B PPP2R2C TMEM145 TMED4 FBXO22 AP3B2 UBE2M SNAP25 FGFR3 CDK6 LPIN1 PSMD14 POLR2L ADAMTS15 RPL35 FHOD1 LHFPL4 MDH2 DCXR AKAP9 SAMD11 DOK1 SCAMP5 SEMA3E CTSZ MARCHF4 GLRA3 MIDN TMEM54 AARD SRI GPX1 BEX3 PTGES2 CELF4 SLC35F4 GPRIN1 PPP1R7 SEPTIN2 OGDHL ALPP CRMP1 DISP2 ID1 JUND HSPB1 SEZ6L PXDN PLBD1 SPR VCAN CDKN1A NUP62 PDZD4 GPR158 STUB1 PFN2 CCDC80 HAS2 ZCCHC12 NME4 DDB2 SCRT1 SLC44A1 GINS2 NCAM1 HOXA10 FASN CADM3 CCND1 FBXL16 TMSB4X MCM4 IDI1 GRWD1 LARP6 TSPAN13 SCG3 INPP5D PCSK1 BRSK2 PARP14 NSUN5 MAPK8IP2 CPLX1 BUD23 ADAMTS1 SCN3B PHF21B C11orf96 ZNF703 BCS1L EIF4E2 ANK1 STRBP CSRP1 NFASC PRDX1 TIMM50 EIF3B TXNIP HSPD1 TUBA1A CCDC92B ID3 CACNG7 ANKIB1 HSD17B10 NECTIN4 DBI CMBL PON2 SMC6 GDAP1 MTIF2 TMEM179

Column: 12915_2024_1879_MOESM3_ESM.xlsx-8_HEK293_DEGs_D10_vs_Control-SYMBOL
Genes (361): SMC6 APLP2 SLC35F4 SNRNP70 TXNIP UBE2M PPP2R2C ADAMTS15 DISP2 CKMT1B CCND1 CHGB VCAN SARM1 DDB2 PDZD4 GRIK3 DRD2 B3GALNT1 SSB CHST8 ST8SIA3 MGST1 INA CTSZ INPP5D NEFH SCRT2 PTGES2 AARD FASN GOLIM4 ADAMTS1 MGAT3 SCG3 SVOP FBXO22 PHF21B NECTIN4 POU4F2 VGF NME3 LARP6 PLPP7 ATP5MC3 ATF3 STRBP CFAP36 BUD23 HOXA10 FGF12 HSD17B10 CRTAC1 CMTM6 ARHGEF2 DTYMK CHURC1 SCN3B EIF3B DBI RAD23B HMGN2 CEBPG ELP1 TRIB3 ID2 IRF3 FBLL1 NAAA FBXO41 PPIA LGALS3BP CNRIP1 SCG2 AAMP ALYREF ADCYAP1 ASPHD1 BCS1L CCDC33 TMEM245 ARL6IP5 RBM3 COCH SNAP25 PAX5 SYN1 JPH3 SLC44A1 CPLX2 TMED4 HSPB1 ZNF703 COL5A3 FBXL16 GPX1 CDKN1A DBNL SLC25A1 MID1IP1 RGS17 CALCB CALM3 CKB SULT4A1 VKORC1L1 SCRT1 TCF25 APLP1 SLC7A14 SEPTIN2 CPNE4 FGFR3 PRXL2A IFRD2 BEX3 RIMS2 BEX1 CTNNAL1 ATP6V1G1 CEP15 NEUROD2 CELSR3 CDCA7L CSRP1 LHFPL4 TXN RND2 PALM2AKAP2 EIF4E2 BAZ1B EIF5B KRCC1 DHRS2 BCL2L12 RAB3C PXDN RAB32 RANBP1 PTPRO DOK1 NSUN5 POLE3 RPP25 ZCCHC12 ANK1 HAS2 PON2 KCNQ2 SEZ6 RHOB NPTXR SPR TMEM132E L1CAM NOSIP MIDN GADD45A PEX5L ZNF580 GAL PTOV1 CELF4 PCBP3 ACTL6B CA10 PLBD1 STMN3 ZNF22 FDFT1 PFKP CACNG7 CHD7 DDX18 SPAG7 RAD21 GPRIN1 BRSK2 NEFM MDM2 TUBA1A AKAP9 CDC123 PRPF4 AMER3 IAH1 POLR2L C11orf96 HSPA1B SYT14 SYT4 NRSN1 WDR54 KDELR2 MTIF2 CDK6 MT-ATP6 CHRNB2 GGH ZMAT1 AIF1L HSPE1 TSPAN13 MDH2 ID3 KCNK3 SLC68A1 UNC80 GRWD1 DDIT3 HSPD1 TUBB4B OGDHL CYCS GNAI2 STMN2 FAM133B H1-4 TMEM54 SEZ6L RAB11FIP4 XRCC5 NME4 TMEM132B LPIN1 PARP14 CCT6A LRRFIP1 SCAMP5 ANKIB1 SF3B1 HES4 RFC2 XKR4 PRDX1 AP3B2 GINS2 BSN BRAT1 PEG10 SLC1A4 PCDHA10 IDH1 CDK5R2 SEZ6L2 HOXA9 SST DCXR CMBL PSMD1 SHANK1 NUP62 DDX56 GPR158 UNC79 FDXR PGBD5 GRM5 RUNDC3A NOVA2 KCNB1 ALPP IFT74 PSMD14 SYP TIMM50 SGPP2 TRIM28 INSIG1 RUVBL2 NMNAT2 EIF4H UNC13A DHCR7 CHLSN HLA-B GLRA3 SRI CCDC80 SRRM3 LHFPL5 CAMK2N2 YWHAG RHOT2 CPLX1 TMEM121B KCNH2 TUNAR NCAM1 LRATD1 GOLGA7B PCSK2 KDELR1 GABBR2 HNRNPA3 NALF1 PRKCG SLC20A1 GDAP1L1 PPP1R7 NDUFB3 CACNG2 CRMP1 WDR12 YIPF4 ARPC2 SLC31A1 OLFM1 SAMD11 TMEM145 UCHL1 AP2M1 CHGA MTHFD2 TRIM67 PFN2 TKT GDAP1 NDUFAF3 GNAO1 PTPRN FHOD1 KCNN2 ENHO FASTKD4 RBP7 DDR1 MAPK8IP2 BSG PHYHIPL CADM3 RPL18 H2AZ2 ANXA1 ITM2C PSD GDF15 JUND STUB1 RABL6 PTPRN2 CYBA CHCHD10 RPL35 NPTX2 PRMT8 GABRD EIF2AK1 MARCHF4 SEMA3E TMSB4X TMEM248 TMEM179 MMP24 GRIP2 MCM4 ID1 IDI1 PCSK1 RINL NFASC

Column: 12915_2024_1879_MOESM3_ESM.xlsx-9_HEK293_DEGs_E6_vs_Control-Unnamed_0
Genes (199): DEPDC1 SYT14 SLC68A1 TRIM67 RNF122 RBBP7 POU4F2 CPLX2 RAB5C PUDP SPINT2 TSTD1 HOXB6 SEC11C LRATD1 BEX3 SPAG7 ANK1 LGALS3 SNRPD1 IFI16 HEY1 FGF12 GOLGA7B LTB4R CHGA SST TAFA5 RUNDC3A H2AC20 ETV4 UNC79 TCEAL9 DNAAF3 PXDN CAMKV FGF13 PHF21B EPCAM TMSB4X PCBP3 ATP6V0A1 GABRD CUEDC2 GRIK3 STOML2 AMER3 SCRT1 TMEM271 SEZ6 CHRNB2 BEX1 UBA1 FBLL1 NPDC1 BEX5 AP3B2 SLC8A2 CASP8 NDRG1 PPM1N CGREF1 LHFPL4 INA SYN1 RSKR HSPA1A CPLX1 STMN3 TMEM198 SULT4A1 ANKRD13B SPR TMEM145 DISP2 CRTAC1 HSPA8 CRMP1 SCAMP5 NDUFAF3 CLUH TSPYL2 CAMK2N2 PARP14 PAX5 CEP78 MMP24 UNC13A GABBR2 SEZ6L KIFC2 SC5D UNC80 KCNK3 GDAP1 SCRT2 PEX5L GDAP1L1 IRS4 RAB11FIP4 ZMYND19 NPTX2 KRT19 KCNB1 PCLO GPRIN1 PTPRN BICDL1 IFIH1 MAPK8IP2 H4C3 CYFIP2 ASPHD1 PARP9 SYT4 CDK5R2 SVOP PCDHA10 GPR158 CDKN1A SLC35F4 NMNAT2 PGBD5 HOXB8 GNAI2 MID1IP1 PHLDA3 KCNQ2 TMEM54 CD109 CNRIP1 SYP SEZ6L2 ULK3 SERF2 CPNE4 SNAP25 SCG3 CELF4 SPARC ENTR1 NRSN1 ONECUT2 CELSR3 CYB5R3 OLFM1 CCDC92B SCN3B RAB3C OGDHL VGF CEP15 ARRB2 RETREG3 PHYHIPL NEFL BSN C8orf82 SCN9A NHS MGST1 L1CAM APLP1 RIMS2 MANEAL H1-4 BUD23 PLPP7 PCSK1 SMC2 LRRCC1 SRRM3 CHGB H2AX RIC3 NOVA2 S100A11 BRSK2 MIEN1 PSD MARCHF4 DMKN SARM1 KCNC1 ST8SIA3 ACTL6B MAL2 MAPK13 AP1S2 CACNG2 ST3GAL1 HLA-DPB1 SHANK1 BOP1 AFF2 ID3 PRMT8 GNAO1 ARHGEF5

Column: 12915_2024_1879_MOESM3_ESM.xlsx-9_HEK293_DEGs_E6_vs_Control-SYMBOL
Genes (198): CHGA MGST1 PLPP7 C8orf82 PAX5 ENTR1 CEP15 IFIH1 DNAAF3 RAB3C GNAI2 IRS4 STOML2 RIMS2 ST3GAL1 PTPRN UNC80 NDUFAF3 LHFPL4 DMKN H2AC20 SPR BUD23 HSPA8 KIFC2 KRT19 HOXB6 RAB5C SRRM3 RBBP7 NMNAT2 GPR158 RETREG3 TSPYL2 TMSB4X PARP9 CHRNB2 SYP TRIM67 SYN1 CYB5R3 KCNC1 GOLGA7B CEP78 ATP6V0A1 PGBD5 NHS SCN3B BSN CACNG2 SCRT1 UNC13A SEZ6L2 KCNK3 VGF ETV4 TMEM198 HOXB8 CNRIP1 SCAMP5 BEX5 H4C3 GNAO1 TMEM145 SULT4A1 RUNDC3A PHF21B MANEAL H2AX SERF2 SLC68A1 MMP24 NOVA2 GABRD L1CAM H1-4 CDKN1A ST8SIA3 PARP14 UBA1 FGF13 BRSK2 SC5D PUDP AFF2 ID3 CPNE4 HSPA1A MT-CO1 NEFL AP3B2 PCBP3 PRMT8 CELSR3 SPINT2 S100A11 CUEDC2 FGF12 SVOP SCG3 KCNB1 INA PCDHA10 CPLX2 PHYHIPL PHLDA3 PXDN PCSK1 NDRG1 STMN3 EPCAM TSTD1 FBLL1 ARRB2 DISP2 OGDHL LGALS3 CHGB ANK1 GRIK3 SCN9A CAMKV RNF122 PEX5L SHANK1 SMC2 ZMYND19 NPTX2 SEZ6 MARCHF4 SLC8A2 CD109 SYT4 OLFM1 DEPDC1 ACTL6B KCNQ2 NRSN1 LTB4R CPLX1 ANKRD13B GPRIN1 TMEM54 MID1IP1 MAL2 BEX1 CRMP1 PPM1N HEY1 SNRPD1 SEC11C LRATD1 GDAP1L1 RAB11FIP4 AMER3 CRTAC1 SCRT2 LRRCC1 MIEN1 SYT14 BEX3 AP1S2 APLP1 TCEAL9 CGREF1 ULK3 RSKR ASPHD1 CASP8 POU4F2 ONECUT2 SST CLUH SARM1 PSD CYFIP2 BOP1 ARHGEF5 IFI16 SNAP25 GABBR2 MAPK13 SLC35F4 RIC3 SPAG7 HLA-DPB1 CELF4 PCLO CDK5R2 UNC79 TAFA5 SPARC BICDL1 SEZ6L MAPK8IP2 GDAP1 CAMK2N2 NPDC1

Column: 12915_2024_1879_MOESM3_ESM.xlsx-10_shared_D10_E6_DEGs_HEK293-Down_vs_Control
Genes (10): PLPP7 HSPA8 ID3 BEX3 NDUFAF3 H1-4 GNAI2 MGST1 MID1IP1 PARP14

Column: 12915_2024_1879_MOESM3_ESM.xlsx-10_shared_D10_E6_DEGs_HEK293-Up_vs_Control
Genes (99): UNC80 ANK1 BEX1 SNAP25 PGBD5 CHRNB2 CEP15 SRRM3 SVOP NRSN1 NOVA2 VGF MAPK8IP2 SCG3 SCRT1 GOLGA7B PHYHIPL PEX5L GDAP1 PRMT8 GABRD AP3B2 SCAMP5 RIMS2 CHGA SEZ6 GPRIN1 GDAP1L1 PHF21B SULT4A1 FGF12 MMP24 UNC79 SST SLC68A1 SPAG7 KCNK3 UNC13A KCNQ2 MARCHF4 OGDHL CELSR3 CHGB CNRIP1 CRMP1 ASPHD1 SLC35F4 ACTL6B TMEM54 POU4F2 RUNDC3A CAMK2N2 CELF4 LHFPL4 BSN CPNE4 CPLX2 STMN3 SPR SCRT2 FBLL1 CDK5R2 SEZ6L2 BRSK2 GNAO1 PCDHA10 CRTAC1 L1CAM KCNB1 PCBP3 SYT14 RAB11FIP4 SARM1 SEZ6L SYT4 PAX5 DISP2 GABBR2 SYN1 SHANK1 NPTX2 APLP1 CACNG2 GRIK3 SYP PTPRN PCSK1 OLFM1 TRIM67 GPR158 INA AMER3 TMEM145 SCN3B CPLX1 NMNAT2 ST8SIA3 RAB3C PSD

Column: 12915_2024_1879_MOESM3_ESM.xlsx-12_shared_T98G_HEK293_Up-Up_vs_Control
Genes (33): APLP1 SNAP25 CAMK2N2 SEZ6L2 GDAP1 BSN CHGB MAPK8IP2 STMN3 SCAMP5 VGF UNC13A CHRNB2 NMNAT2 RIMS2 CPLX2 MMP24 BEX1 L1CAM MARCHF4 KCNK3 CPLX1 SYP TMEM145 CDK5R2 AP3B2 ASPHD1 SYN1 PGBD5 PHF21B DISP2 PTPRN SYT14
